Source: Rummagene, which extracts columns of genes from supplementary tables. Genes are given as human symbols even where the study used another organism, and not in the table's order.

Genes (18): ARID1A, BRAF, CDKN2A, CTNNB1, GNAS, IDH1, KDM6A, KRAS, MAP2K4, PIK3CA, RBM10, RNF43, SF3B1, SMAD4, STK11, TGFBR1, TGFBR2, TP53
Column: medi-99-e20564-s001.docx-0-Gene
Caption: Supplemental Digital Content

Paper: PMC7310851
